Paper: PMC10981747
Source: Rummagene, which extracts columns of genes from supplementary tables. Genes are given as human symbols even where the study used another organism, and not in the table's order.

Column: 41598_2024_58323_MOESM2_ESM.docx-2-Gene
Genes (15): CCND2, MTHFD2, LDHA, SREBF2, LHCGR, FASN, SREBF1, CYP11A1, CYP19A1, PDK4, CPT1B, CRAT, STAR, PDP1, GAPDH
